Paper: PMC4868821
Gene lists read by software from the paper's tables and supplementary files (Rummagene). Names were converted to human gene symbols, whatever the organism studied; row order is not kept.

Column: mmc3.xlsx-S4_maintgenes_tab-Explanations
Caption: significantly maintained TE-, EPI-, and PE-specific genes, respectively (Stouffer’s method; FDR ≤5%; Figure 2F; **Table S2**)  Table S2. Maintained Lineage Genes from E5 to E7, Related to Figure 2List of 300 maintained lineage-specific genes (100 genes from each of the lineages, EPI, PE, and TE) and their mean expression levels per lineage and embryonic day. These genes were top-ranked with respect to tending to maintain their lineage specificity from E5 to E7 and were used for GO analysis (Figure 2) and for developmental progression analysis (Figure 4)
Genes (289): AARS2, ABCG2, ABHD12B, ABHD6, ACE, ACTN1, ADAM15, ADD3, ADK, ALDH1A1, ALPP, AMBN, AMOTL1, ANKRD1, ANKRD45, ANKRD6, ANXA6, APOA1, APOA2, APOBEC3C, APOBEC3D, ARGFX, ARHGAP23, ARHGEF26, ASH2L, ATP6V0A4, ATP6V1B1, ATP8B1, ATP8B2, BASP1, BCOR, BMP2, BMP6, BTLA, C4BPB, CACHD1, CADM1, CALCR, CAMK2D, CAMKV, CAPG, CARMIL1, CASP8, CAST, CBFA2T2, CCDC80, CD24, CD53, CDH11, CDH2, CDHR1, CELA3A, CELA3B, CERS6, CFLAR, CHST2, CITED4, CLDN10, CLDN3, CLDN4, CMBL, CNIH3, COL18A1, COL4A1, COL4A2, CPN1, CPT1A, CREBL2, CRIPTO, CRIPTO3, CTSE, CXCL12, CYP26A1, DAB2, DENND2C, DEPDC7, DNAJC6, DND1, DOCK6, DPP4, DPPA2, DPPA4, DPPA5, DUSP4, DYNLT3, EDEM1, EFNA1, ELOVL6, EMP2, ENPEP, ETV1, ETV4, FABP3, FAM124A, FAM234A, FASN, FBP1, FBXL18, FGF4, FGG, FHL2, FLRT3, FN1, FOLR1, FOXA2, FRMD4B, FRMD6, FRZB, FST, GAB2, GALNT10, GASK1B, GATA2, GATA3, GATA4, GATA6, GCKR, GCNT3, GDF3, GGT1, GK, GLIPR2, GM2A, GNA13, GPC3, GPR161, GPRC5A, GPRC5C, GREB1L, GRHL2, GUCA1A, HABP2, HEY2, HIP1, HMGCR, HNF1B, HNF4A, ID2, IFITM1, IFT25, IGF1, IGSF1, IL23A, ITIH5, JDP2, KCNJ16, KIFAP3, KIT, KLF17, KRT18, KRT19, KRT8, LAD1, LAPTM4B, LARGE2, LDLRAP1, LIM2, LRP2, LRP4, LRRFIP1, MAN1C1, MAP2K6, MAP4K1, MARCKS, MT1X, MTTP, MUC4, MYC, MYCT1, MYL11, MYL4, MYO6, MYOF, NANOG, NGEF, NID1, NID2, NIM1K, NLRP9, NODAL, NOG, NPC2, NRBP2, OLFML1, OSBPL6, OTX2, P3H1, P4HA1, PALLD, PAPSS1, PBX3, PDGFA, PDGFRA, PDLIM1, PDPN, PGM1, PHLDB2, PIK3R1, PIM2, PIP5K1B, PITPNM2, PITX2, PLA2G4F, PLAC8, POMC, POU5F1, PPME1, PPT1, PRCP, PRDM14, PROS1, PRSS8, PRUNE2, PSORS1C2, PTGES, PTK2B, PWWP2B, RAB25, RASD1, RFLNB, RGS5, RNASE1, ROBO1, RRAD, RSPO3, S100A16, S100A6, SALL1, SAT1, SERINC5, SERPINB6, SERPINE2, SH3GL3, SH3PXD2A, SHPK, SLC12A3, SLC16A9, SLC19A3, SLC25A12, SLC28A3, SLC34A2, SLC7A2, SLC7A4, SLC7A5, SLCO2A1, SMAD9, SOX2, SP8, ST6GALNAC3, SUN3, SUSD2, SYBU, SYT13, TACSTD2, TAGLN2, TBC1D16, TCF7L1, TEAD1, TENT5B, TET2, TFRC, TGFBR3, TMEM106C, TMEM123, TMEM171, TMEM88, TMPRSS13, TMPRSS2, TNFRSF8, TNIP3, TRIM2, TRIM56, TSPAN15, UBTD1, UNC5B, UPP1, USP28, UTF1, VAMP8, VASH2, VENTX, VIL1, VSNL1, VWA5A, WNT3, WNT7A, ZIC3, ZSCAN10, ZYG11A
